Paper: PMC11773478
Source: Rummagene, which extracts columns of genes from supplementary tables. Genes are given as human symbols even where the study used another organism, and not in the table's order.

Column: mmc1.pdf-2-Unnamed_1; mmc1.pdf-3-Unnamed_2
Genes (6): MMP1, MMP2, MMP13, MMP9, MMP14, MMP7

Column: mmc1.pdf-2-452_464
Genes (5): MMP1, MMP3, MMP14, MMP2, MMP7
